Paper: PMC2973961
Gene lists read by software from the paper's tables and supplementary files (Rummagene). Names were converted to human gene symbols, whatever the organism studied; row order is not kept.

Column: 1471-2105-11-515-S3.XLS-Regulator_profiles-TF_members
Caption: For the **3**  Additional file 3Provide detailed results of functional analysis, including gene ontology, pathway enrichment, binding information, and corresponding expression profiles of transcription factors found in the study  Click here for file
Genes (48): XBP1, FOXO1, NFYC, NKX2-1, CREM, NFYB, NR1I3, NR1H3, ERG, ELF3, ATF4, ETS1, HOXC4, THRA, ETS2, NR2F6, FOXA2, ATF5, JUN, FOXQ1, FOXA1, EGR4, HNF4A, FOXN3, HSF1, WT1, FOXA3, ERF, KLF10, NFIL3, CREBL2, THRB, FOXE1, FOXK2, NR1H2, E2F5, FOXE3, EGR1, NR2F1, RARA, FOXD3, RARB, FOXD4, EGR2, POU3F1, ELK3, NR1I2, RXRG
